Paper: PMC4600750
Source: Rummagene, which extracts columns of genes from supplementary tables. Genes are given as human symbols even where the study used another organism, and not in the table's order.

Column: ncomms9554-s6.txt--HGNC_id; ncomms9554-s6.txt--HGNC_symbol
Caption: Supplementary Data 5The 89 novel xseq predicted trans-effect genes. The 89 novel xseq pre-dicted trans-effect genes which were not significantly mutated6 and were not annotated as bona fide cancer driver genes
Genes (89): E2F3, OGT, CDKAL1, SEMA4D, ERN1, FLOT2, GRTP1, CNST, TXNL4A, TACC3, PCGF3, PLXDC2, PSMD13, WDR44, MRPS28, ZBTB7B, NCAM1, ZNF217, IRS1, FLNB, EIF3A, CTDP1, GFPT2, EIF3B, RANGAP1, NOL11, IQGAP1, SIN3B, MNDA, CPSF1, CENPF, COL1A2, NAT10, VEGFC, PHB1, XIRP2, MSL3, MMP7, TOPBP1, MYLK, EEF1A1, NLRP3, TJP1, SULF1, USF1, WNK1, KPNA2, KANK1, SMARCA2, MAF1, MRPS7, MECP2, UBXN7, GDI2, CIT, BCL2L1, ITGAX, POLR3B, MCL1, PPP2R2A, NCAPD2, WIPF1, NET1, PSMD1, MELK, ANLN, WAC, HNRNPAB, INSR, ATP5ME, ATP5F1B, CBX8, DNAJC2, RPSA2, COL14A1, VEGFA, KIF18B, PRKCQ, BZW1, SREBF2, UBR3, CYC1, PARP9, EXOSC4, WDR18, IPO5, CCT4, ASPM, SEC24D

Column: ncomms9554-s6.txt--Ensembl_id
Genes (88): MMP7, INSR, BCL2L1, ZBTB7B, WNK1, MECP2, EEF1A1, NLRP3, MAF1, FLNB, ZNF217, KANK1, RANGAP1, SULF1, DNAJC2, MNDA, GRTP1, CTDP1, WDR18, CCT4, IQGAP1, IRS1, OGT, MELK, SEC24D, NET1, GDI2, NCAM1, ASPM, POLR3B, PHB1, UBXN7, CENPF, SREBF2, GFPT2, SMARCA2, EIF3B, EIF3A, FLOT2, WDR44, WAC, E2F3, WIPF1, PRKCQ, KIF18B, IPO5, CBX8, PSMD13, MCL1, MYLK, TACC3, MSL3, NAT10, NOL11, PPP2R2A, PCGF3, UBR3, SEMA4D, CDKAL1, CYC1, NCAPD2, PSMD1, ATP5F1B, CNST, EXOSC4, COL1A2, MRPS7, CIT, MRPS28, ERN1, ATP5ME, PARP9, ITGAX, CPSF1, TXNL4A, SIN3B, USF1, COL14A1, VEGFA, PLXDC2, HNRNPAB, BZW1, VEGFC, TOPBP1, KPNA2, TJP1, ANLN, XIRP2

Column: ncomms9554-s6.txt--Connected_bona_fide_driver_genes
Genes (14): TET2, BCOR, TCF3, BCL6, GOPC, RHOA, EWSR1, CCND3, ZBTB16, KDR, TFE3, REL, WAS, LCK

Column: ncomms9554-s9.txt--Mutated_gene
Caption: Supplementary Data 8Genes stably down-regulated associated with mutations across tumour types
Genes (10): MYC, TP53, ERBB2, PIK3CA, NFE2L2, APC, CDKN2A, PTEN, RB1, CCNE1

Column: ncomms9554-s9.txt--Dysregulated_gene
Caption: Supplementary Data 8Genes stably down-regulated associated with mutations across tumour types
Genes (39): VIM, GNG11, PDCD4, BTG2, PINK1, IGF1R, RPS27L, PGR, FDXR, ETS2, TIMP3, FOXO4, CDKN1A, ZBTB4, MPHOSPH8, DDB2, TP53I3, CD44, BCL2, RARA, ABTB1, GSTA4, SMARCA2, MCC, CDK7, ENC1, SMAD3, SESN1, PRKAB1, IRS2, CCND1, RRM2B, XPC, MDM2, EDA2R, UBC, CDK9, AR, CBX7

Column: ncomms9554-s2.txt--HGNC_id; ncomms9554-s2.txt--HGNC_symbol
Caption: Supplementary Data 1The collected 603 bona fide driver genes. These genes are either from Cancer Gene Census25 or reported in recent studies126
Genes (596): GPS2, PTPRC, CD79A, WWTR1, DNER, KCNJ5, SSX4, FH, ABL1, NUTM2A, AKT1, MSH6, LMO1, LMO2, MSI2, CTNNB1, CHCHD7, HERPUD1, ERCC3, TRIM24, CSF3R, SBDS, MEN1, PMS1, CCND1, CLP1, PICALM, RAC1, PRDM16, DDX3X, HEY1, NF1, KDSR, ABL2, IDH1, TFRC, MLLT11, MECOM, TSC2, ACSL6, HIP1, GATA1, WT1, TPX2, SMARCA4, BRCA2, PAX7, LYL1, TNF, NUTM2B, TCEA1, SMC1A, MLLT1, FUS, NOTCH1, BCL11B, NTRK1, WDCP, BMPR1A, EXT2, RAP1GDS1, CLTCL1, STAG2, ALK, MLF1, MDM4, CBFA2T3, BCL6, RBM10, RUNX1T1, LHFPL6, CEP43, PIM1, SDHD, NCOA4, CDKN2C, HNRNPA2B1, MET, POU2F2, CNTRL, MGA, CD1D, SLC34A2, PBX1, CEBPA, HRAS, AKAP9, BAP1, LCP1, PER1, CD274, IRF6, MUC1, TPM4, APC, STAT5B, BHMT2, CIC, BRD3, RNF43, H4C5, BRAF, BTG1, MDM2, NBN, TPR, SETD2, WIF1, PIERCE2, DEK, MYC, ATP2B3, KTN1, MLLT6, RMI2, ZNF331, QKI, U2AF1, AFF1, TAP1, RPL5, NFE2L2, SOX2, NUP98, SDHB, AKT2, PMS2, RXRA, CAMTA1, SMO, MAP4K3, YWHAE, IL21R, SRSF3, FANCE, CDH11, RALGDS, PBRM1, NIN, KDR, SLC45A3, TRB, GMPS, KLK2, RIT1, REL, ZNF750, EXT1, TBL1XR1, CREBBP, MRTFA, SPEN, CSF1R, ETV5, ABI1, NCKIPSD, HMGA1, SRSF2, CLTC, TMPRSS2, RPL10, KRAS, SPECC1, CD79B, GAS7, PIK3R1, CREB3L2, BRIP1, CDK12, CCND2, MN1, CREB1, MAP2K1, FOXL2, ZNF521, CDKN2A, TFE3, IRF4, KMT2B, ARNT, KLF6, RB1, COL1A1, ERG, ARID1A, EIF4A2, PPP6C, ERCC4, CUX1, PRCC, PDGFB, IKZF1, ATF1, RAD51B, MAX, OLIG2, NUTM1, GATA2, CDKN1B, FOXO4, H4C9, KIF5B, GOPC, TGFBR2, PRRX1, ZFHX3, CANT1, BUB1B, FHIT, HOXA13, SOX17, SUZ12, MLLT10, CARS1, NSD3, FUBP1, PRDM1, SDC4, BCL10, IGK, SOX9, SMAD2, LIFR, ELF4, TRAF3, XPC, SETDB1, TRIM23, OMD, ETV1, SEPTIN9, MAP2K2, DAXX, AXIN2, BRCA1, SH3GL1, NOTCH2, B2M, SOS1, HOXC11, NFIB, KIT, CHD4, CNOT3, GATA3, MSH2, CHIC2, PDGFRA, KEAP1, KAT6B, MYB, TTL, IGH, MAP3K1, NRAS, TAL1, JUN, TNFRSF17, SDHC, CBFB, CIITA, MNX1, STIL, PCSK7, FCRL4, DDB2, MXRA5, AFF3, POU2AF1, STAT3, LCK, GPC3, MITF, RPL22, TP53, TET2, RHOA, RHOH, HLF, UBR5, MED12, P2RY8, MSN, ERC1, EPHA2, TOP1, SOCS1, TRIM33, ETV4, CDC73, HOXA9, MLH1, CBL, AFDN, ATM, VTI1A, ELF3, ACKR3, NSD2, ZBTB16, FCGR2B, NKX2-1, BCL11A, MYD88, HOXD13, CCNE1, ZNF384, RABEP1, RHEB, DDX10, TCF3, PDGFRB, PSIP1, XPA, KDM5A, FANCA, IL2, HLA-A, HOXC13, FBXW7, PTPN11, FOXP1, HSP90AB1, TSC1, CDKN1A, TFPT, KNL1, FGFR1, MAML2, CD74, EWSR1, H3-3B, ATRX, TFEB, NPM1, TERT, DDX6, CDX2, FLI1, RET, COX6C, ARID2, RAF1, STK11, EZH1, TRIM27, BCLAF1, SS18, LPP, NACA, CARD11, SSX2, TP53BP1, ERCC5, DIS3, FSTL3, IDH2, POU5F1, CRTC1, POT1, RPN1, AJUBA, AMER1, HNF1A, NCOA1, CDH1, WAS, KDM5C, VHL, CHD8, CDK6, ARID1B, SFPQ, EGFR, MTOR, TLX3, SETBP1, MUTYH, RECQL4, NFKB2, PAX8, KMT2A, CBLC, TLX1, PAX3, CYLD, SGK1, CTCF, STX2, KDM6A, MYH11, EBF1, EPS15, NDRG1, EZH2, SRGAP3, EZR, FGFR2, CASP8, GNAS, ASXL2, FGFR3, FOXA1, IL6ST, WRN, ETV6, NT5C2, PAX5, ERCC2, PHF6, DNM2, ROS1, MLLT3, HLA-B, MAFB, FANCF, SPOP, ELN, PRF1, HOOK3, DNMT1, ARID5B, AFF4, KLF4, MTCP1, USP6, CD70, CCNB1IP1, SDHAF2, PTEN, BIRC3, CALR, SUFU, DDX5, SMARCB1, KMT2C, HSP90AA1, ERBB3, EML4, CRTC3, FAS, ASXL1, EP300, NTRK3, MBD1, FANCD2, NCOR1, FOXQ1, PHOX2B, ING1, MAP2K4, ATIC, TAL2, JAK1, ALPK2, JAK3, CBLB, RUNX1, NUMA1, CRLF2, PATZ1, ACVR1B, SF3B1, SNX29, BCL3, BLM, CHN1, THRAP3, TCF12, SH2B3, MPL, LASP1, PML, RBM15, MYH9, FOXO3, KAT6A, CNBP, SEPTIN5, MAF, NONO, RARA, BCR, RAD21, FAT1, TSHR, FANCC, ZRANB3, TET1, CDK4, POLE, PTCH1, CHEK2, H1-4, NSD1, PDCD1LG2, TPM3, HMGA2, FANCG, ZRSR2, XPO1, AR, PIK3CA, FEV, MYCN, ARHGAP26, DNMT3A, MYOCD, BCL2, PPP2R1A, SMC3, RASA1, DICER1, FBXO11, TRRAP, FIP1L1, ATP1A1, PDE4DIP, JAK2, ELK4, BCL7A, PLAG1, SMAD4, TENT5C, ASPSCR1, ELOC, TCF7L2, TNFRSF14, CCND3, GPHN, TRAF7, KIAA1549, TRD, PCM1, DUX4, SS18L1, WHR1, H3C2, IGL, NCOA2, GOLGA5, RANBP17, LRIG3, NUP214, GNA13, ITK, HOXD11, CCDC6, SMARCE1, PRKAR1A, ELL, CEP76, DDIT3, CREB3L1, NR4A3, BCL9, H3-3A, IL7R, ACSL3, PCBP1, PPARG, FLT3, TAF15, TNFAIP3, NF2, SEPTIN6, RNF213, SSX1, BCOR, HOXA11, ALDH2, ARHGAP35, GNAQ, ZMYM2, TFG, FNBP1, PALB2, CACNA1D, TRIP11, FLCN, TRA, BRD4, KMT2D, SYK, PAFAH1B2, AXIN1, GNA11, FOXO1, ARHGEF12, TCL1A, MYCL, SET, ERBB2, ECT2L, JAZF1, MALT1

Column: ncomms9554-s2.txt--Ensembl_id
Caption: Supplementary Data 1The collected 603 bona fide driver genes. These genes are either from Cancer Gene Census25 or reported in recent studies126
Genes (589): HOXD11, EPHA2, KMT2A, CSF3R, CREB3L2, CCDC6, MYD88, TCL1A, CDX2, NCOA2, PSIP1, NBN, TAL1, CACNA1D, EGFR, FAT1, THRAP3, STX2, FLCN, ARHGAP35, HLF, RECQL4, SDHAF2, WHR1, KLK2, BCL6, HSP90AB1, ARHGAP26, RAP1GDS1, COL1A1, FBXW7, KNL1, NT5C2, FIP1L1, CNTRL, CTCF, CHD4, FANCA, ATRX, EPS15, MLLT11, MYC, NCOR1, RHOH, BCL3, ALDH2, HMGA1, TAL2, CDH1, FUS, MTCP1, CBL, SLC34A2, CREB3L1, CD79B, KTN1, TET1, EP300, GATA3, ELOC, RMI2, CDKN1B, NUTM2B, ACSL3, TSC1, PTCH1, CRTC3, SS18L1, BHMT2, CARD11, CHN1, SMAD4, SFPQ, ARID1A, ACKR3, MEN1, ELL, POU2F2, TAF15, TBL1XR1, CCND1, FAS, JAK1, AKAP9, TCEA1, PLAG1, ZFHX3, ETV1, VHL, DDX5, JAK2, ERCC2, ACSL6, NRAS, IL2, ZNF331, TLX1, CEP76, PMS2, ETV4, MAP3K1, CBFB, GNAQ, KRAS, PCBP1, MYH11, DDIT3, JAZF1, DUX4, NUP214, LRIG3, BAP1, USP6, MAF, KMT2D, MAML2, LHFPL6, FGFR2, RAD51B, KCNJ5, FOXP1, FOXO1, FLT3, AFF3, PBRM1, KIT, ERCC3, PDGFRB, PRCC, EZH2, FNBP1, KLF6, PIK3CA, PAFAH1B2, ZMYM2, ATIC, WRN, SH2B3, FH, MET, STAT5B, TRIP11, CDH11, FSTL3, KDSR, CEBPA, ZRANB3, FOXO3, ZRSR2, CARS1, FANCG, PATZ1, HRAS, EXT1, TPM4, POLE, CCNB1IP1, CHEK2, CIC, BRD4, EML4, NTRK3, TRIM27, APC, TENT5C, MED12, CD79A, RPL22, PDCD1LG2, SNX29, MLLT1, ETV6, BCR, ELN, HIP1, CDKN2C, RANBP17, CIITA, RHOA, PRDM1, PRKAR1A, MN1, SMARCA4, AR, MAP2K1, RASA1, BLM, IDH1, PRRX1, OMD, RUNX1T1, RARA, EWSR1, CCNE1, TFG, MDM4, CLTCL1, PAX3, NUP98, HNRNPA2B1, MLH1, HOXA9, ELK4, TRIM24, SF3B1, RB1, PDE4DIP, ZNF384, ERC1, BCLAF1, NR4A3, MDM2, ERCC5, FHIT, RAF1, PBX1, HLA-B, MYCL, STIL, SRSF3, LASP1, SETDB1, GNA11, TNFRSF14, AFDN, BCL11A, MALT1, TLX3, EZR, BCL11B, PML, SDHD, SDHB, NIN, CD1D, SUFU, BCL7A, SPOP, P2RY8, LYL1, PTEN, SRSF2, ATM, SMC1A, ATP2B3, EBF1, KDM5C, H3-3A, GATA2, BCL10, NACA, KDM5A, DIS3, KLF4, CALR, RHEB, ARID5B, FEV, VTI1A, CDK4, SETD2, NUMA1, TRAF3, SOCS1, NKX2-1, KMT2B, FCRL4, PHOX2B, IKZF1, TERT, CCND2, RIT1, MRTFA, ATP1A1, MXRA5, DNER, BUB1B, BMPR1A, MLF1, PCM1, COX6C, CBLC, ACVR1B, CDKN2A, SMC3, ERBB3, TRIM23, AFF1, FGFR3, LCP1, CTNNB1, GAS7, LOC124903372, PHF6, RPL5, PAX5, RBM10, TCF12, CREB1, TPR, NSD2, CHCHD7, EIF4A2, PAX7, BRCA2, AKT2, ALPK2, PCSK7, AJUBA, MSN, SMARCB1, NFE2L2, ECT2L, TRIM33, NFIB, CD74, CDKN1A, TFE3, WWTR1, NUTM1, FOXA1, IL21R, TNFRSF17, GOPC, FANCC, MAX, MGA, LMO1, CD70, SOX2, MSI2, PER1, SSX4, FCGR2B, GNAS, SYK, LMO2, CDK6, MAP2K4, ERCC4, SOS1, TCF7L2, BIRC3, CDC73, SETBP1, IL6ST, DAXX, IRF4, HOXC13, PMS1, ELF3, SDHC, OLIG2, HEY1, MYCN, ITK, NCOA4, ARNT, PIK3R1, TSHR, BCOR, GMPS, MAP4K3, H1-4, RXRA, UBR5, MLLT3, RABEP1, CHD8, FOXL2, DDB2, CASP8, TAP1, GPHN, TCF3, SEPTIN5, PAX8, DDX6, IL7R, KMT2C, TMPRSS2, ASXL1, ALK, CLP1, ATF1, MUTYH, SH3GL1, FLI1, MTOR, NF2, POU5F1, NPM1, WT1, BRAF, FOXQ1, RAD21, ELF4, SSX2, NTRK1, HNF1A, MAFB, JUN, NOTCH2, FUBP1, HERPUD1, GNA13, SSX1, CREBBP, BCL9, CNOT3, PRF1, RPN1, CDK12, HSP90AA1, RET, CYLD, DICER1, AXIN1, XPA, MUC1, RNF213, GPS2, WIF1, CRLF2, SMARCE1, AXIN2, WAS, CSF1R, ABL1, FANCE, NSD1, ABL2, RAC1, ARID2, ZBTB16, NOTCH1, TFRC, SUZ12, ERBB2, GPC3, AMER1, SS18, SMO, CUX1, DDX3X, FBXO11, TRRAP, TET2, KIAA1549, STK11, SET, REL, MYB, MSH2, ING1, CRTC1, MAP2K2, DNM2, MECOM, FANCD2, SLC45A3, SBDS, TFEB, MNX1, POU2AF1, PTPN11, DNMT3A, SEPTIN6, DEK, PPP2R1A, CLTC, CBLB, TGFBR2, GOLGA5, H3-3B, RALGDS, LIFR, SDC4, NUTM2A, YWHAE, POT1, TOP1, KAT6B, ETV5, RNF43, STAG2, IDH2, HOOK3, GATA1, BTG1, BRCA1, XPC, NF1, ROS1, MBD1, ABI1, MLLT10, AKT1, EXT2, TPX2, WDCP, SOX9, PRDM16, CANT1, XPO1, SPEN, CD274, PPP6C, TSC2, ERG, KEAP1, RPL10, AFF4, STAT3, H4C5, RBM15, JAK3, BCL2, DDX10, PALB2, NCOA1, SRGAP3, MYH9, CBFA2T3, FGFR1, KDR, HOXA13, LCK, TNF, EZH1, PDGFB, TP53BP1, CAMTA1, QKI, NCKIPSD, ARHGEF12, BRD3, SEPTIN9, KAT6A, PIERCE2, H4C9, BRIP1, ARID1B, MLLT6, MITF, FOXO4, TRAF7, PPARG, HMGA2, LPP, IRF6, ASPSCR1, PICALM, TFPT, NFKB2, CCND3, PTPRC, SGK1, TPM3, KIF5B, PDGFRA, HOXA11, CEP43, NDRG1, FANCF, CNBP, RUNX1, ZNF521, NSD3, HOXD13, PIM1, MSH6, TP53, SPECC1, NONO, DNMT1, TNFAIP3, MPL, KDM6A, ZNF750, B2M, CHIC2, SMAD2, HOXC11, HLA-A, MYOCD, TTL, ASXL2, SOX17

Column: ncomms9554-s3.txt--HGNC_id; ncomms9554-s3.txt--HGNC_symbol; ncomms9554-s3.txt--Ensembl_id
Caption: Supplementary Data 2The 65 xseq predicted genes with cis-effect loss-of-function mutations
Genes (65): MYOF, ESPL1, CTNND1, WDFY3, CELSR2, PARD3, RHOT1, NOTCH1, ITCH, ARID1A, THRAP3, GPS2, UBQLN1, ACVR1B, AMOT, STK11, TOX4, STAG2, CEP290, DNMT3A, NF2, SMARCA4, MAGEA4, ATP11C, DDX27, CDH1, KDM6A, NOTCH2, RB1CC1, NF1, PSIP1, PTEN, MARK3, TSC1, RASA1, AGO1, PLEKHM3, USP9X, PBRM1, MED23, BRCA2, YLPM1, TGFBR2, GIGYF2, KDM5C, RB1, SMAD4, FAT1, TP53, RBM10, FAM120A, ATF6, RIC8A, AXIN2, RAD21, MAZ, MEN1, SEC63, ZC3H18, NCOR1, AMOTL1, EPHA2, TPP2, CBFB, CYLD

Column: ncomms9554-s4.txt--HGNC_id; ncomms9554-s4.txt--HGNC_symbol; ncomms9554-s4.txt--Ensembl_id
Caption: Supplementary Data 3The 131 candidate tumour suppressor genes and their P(TSG) probabilities
Genes (131): DNMT3A, AMER1, ATRX, PMS1, KDM6A, MUTYH, SOX9, SUFU, SOCS1, SDHC, AXIN1, MAP2K4, CDC73, BCOR, ARID2, TSC2, ZRSR2, STK11, FANCA, EZH2, EP300, PIK3R1, MLH1, FANCG, BRIP1, PRDM1, ERCC2, SDHB, BAP1, CDKN2A, CDK12, TET2, FBXO11, FANCE, RECQL4, DAXX, CIC, TENT5C, APC, BUB1B, BRCA1, DNM2, SMAD4, BMPR1A, CDKN2C, NOTCH2, CDH1, ASXL1, CBLC, BRCA2, PMS2, SH2B3, GATA3, XPC, PRKAR1A, SMAD2, FLCN, CYLD, TNFAIP3, NPM1, PHF6, MSH6, CHEK2, TRAF7, MAP3K1, TP53, ARID1A, HNF1A, KDM5C, NBN, MZT2B, WRN, NCOR1, NF1, RB1, GPC3, FBXW7, ERCC5, SMARCB1, CASP8, IKZF1, MEN1, STAG2, GATA1, DICER1, ATM, NF2, KLF6, PBRM1, ACVR1B, KMT2C, CEBPA, TNFRSF14, NOTCH1, SDHAF2, ECT2L, EXT2, KMT2D, ERCC3, SMARCA4, ARID1B, RNF43, FUBP1, FAS, BLM, WT1, PTEN, FH, PTCH1, PHOX2B, B2M, CREBBP, PRF1, CBLB, FANCF, SDHD, PAX5, MSH2, FANCC, PALB2, FANCD2, SBDS, SETD2, EXT1, ERCC4, TSC1, RUNX1, XPA, DDB2, CBL, VHL

Column: ncomms9554-s5.txt--HGNC_id; ncomms9554-s5.txt--HGNC_symbol
Caption: Supplementary Data 4The 60 xseq predicted trans-effect genes. These trans-effect genes were annotated as bona fide cancer driver genes
Genes (60): RUNX1, CDH1, KEAP1, MAP2K4, NPM1, BRAF, BCL11A, CHEK2, CASP8, PTEN, IRF6, KDM5A, CTNNB1, SETD2, AKT1, MSH6, FBXW7, POLE, FLT3, ING1, PCBP1, SDHD, MYC, CCNE1, CTCF, TP53, MDM2, EGFR, JAK3, KRAS, FANCC, CDK4, NUP98, HRAS, STK11, AKAP9, ATRX, RB1, CDKN2A, NOTCH1, BAP1, ETV6, FANCD2, IDH1, PIK3CA, APC, SOX2, CCND1, FGFR3, MAP3K1, TGFBR2, PAX8, U2AF1, NFE2L2, CYLD, ERBB2, PTPRC, TRAF3, GATA3, SF3B1

Column: ncomms9554-s5.txt--Ensembl_id
Caption: Supplementary Data 4The 60 xseq predicted trans-effect genes. These trans-effect genes were annotated as bona fide cancer driver genes
Genes (59): NOTCH1, ETV6, SDHD, NPM1, RB1, KEAP1, FANCC, PTPRC, SOX2, APC, STK11, MDM2, SF3B1, SETD2, CDH1, FLT3, CDKN2A, MYC, ATRX, EGFR, MAP3K1, PTEN, KDM5A, TRAF3, POLE, CASP8, CTCF, CYLD, BCL11A, FGFR3, HRAS, IRF6, PIK3CA, MAP2K4, NUP98, IDH1, CTNNB1, GATA3, CDK4, JAK3, CHEK2, CCNE1, TGFBR2, AKT1, AKAP9, ERBB2, MSH6, TP53, PCBP1, BRAF, NFE2L2, RUNX1, PAX8, FBXW7, CCND1, BAP1, FANCD2, ING1, KRAS

Column: ncomms9554-s8.txt--Mutated_gene
Caption: Supplementary Data 7Genes stably up-regulated associated with mutations across tumour types
Genes (14): CTNNB1, E2F3, MYC, CDKN2A, RB1, MCL1, CCND1, MAF1, NFE2L2, NCAM1, CCNE1, TP53, KEAP1, ERBB2

Column: ncomms9554-s8.txt--Dysregulated_gene
Caption: Supplementary Data 7Genes stably up-regulated associated with mutations across tumour types
Genes (126): CCNA2, MYBL2, UGT1A7, GSTA1, ILF2, EIF3B, AURKA, KEAP1, GCLM, TPX2, GCLC, CBX5, TRIP13, POLE, CDT1, SUPV3L1, CCNF, YBX1, HERC5, MAD2L1, CDC25C, MCM5, CHEK2, TFDP1, RFC1, CDC25A, FASTKD4, TMPO, GZMB, PLK1, CDKN2A, SP5, RAD51, RANBP1, CDC6, CENPA, EED, GPX2, KRT7, GBP1, NUCLEOLIN, UGT1A9, CDC45, AKR1C1, NOP56, RAD54L, CASP2, E2F1, TFDP2, MRTO4, RBBP4, TUBA1C, FECH, SKP2, ACTN4, CENPF, UBE2S, TXNRD1, PUM3, PXN, GTPBP4, MCM6, POLA2, MAFG, BIRC5, HMGA1, GSR, E2F7, CCNE2, MCM4, CEP55, RACGAP1, SQSTM1, BUB1B, FTH1, RBM28, BUB1, CCNB2, PCNA, E2F2, CCNB1, FOXM1, NQO1, CDCA8, DNMT1, HDGF, TTK, AURKB, EIF2AK4, GSTP1, ABCC1, CDC25B, MCM3, MCM7, CHAF1A, TBP, CENPL, BAZ1B, FTL, TXN, GSTA4, CDCA5, MKI67, PRC1, CDK2, NOLC1, BMP4, KPNA2, KIF23, PRIM1, CCNE1, UHRF2, BRIX1, CD7, MELK, RBL1, PRDX1, CCT5, RCC1, HSPD1, CHEK1, CCT3, POLA1, CDC20, ASPM, TOP2A
